Paper: PMC11394619
Gene lists read by software from the paper's tables and supplementary files (Rummagene). Names were converted to human gene symbols, whatever the organism studied; row order is not kept.

Column: cells-13-01433.nxml-Table_1-Gene
Genes (5): MAP1LC3B MTOR SQSTM1 GAPDH NFE2L2
